Paper: PMC7883898 (part 2 of 2)
Gene lists read by software from the paper's tables and supplementary files (Rummagene). Names were converted to human gene symbols, whatever the organism studied; row order is not kept.

Column: Table_7.XLSX-Supplementary_table_7-Unnamed_4
Caption: Click here for additional data file
Genes (2494): A2M AAAS AAGAB AARS1 ABAT ABCA1 ABCA2 ABCA3 ABHD12 ABHD14A ABHD2 ABHD8 ABLIM2 ABLIM3 ABR ACAP1 ACHE ACKR1 ACO2 ACOT8 ACSF2 ACSL4 ACSS1 ACTB ACTG1 ACTG2 ACTL6B ACTN4 ACVR2A ADA ADAM11 ADAM15 ADAM17 ADAM23 ADAMTS10 ADAMTS12 ADAP1 ADCY1 ADCY2 ADCY5 ADCYAP1R1 ADD2 ADD3 ADGRA1 ADGRB1 ADGRB2 ADGRL1 ADGRL2 ADO ADORA1 AFF2 AFF3 AFMID AGAP2 AGAP3 AGPAT3 AGT AHCY AHI1 AHNAK2 AJAP1 AJM1 AK4 AK5 AKAP10 AKAP6 AKAP9 AKR1C1 AKR1C2 ALCAM ALDH2 ALDH5A1 ALDOC ALKAL2 ALYREF AMER2 AMER3 AMIGO1 ANK2 ANKFY1 ANKHD1 ANKIB1 ANKRA2 ANKRD12 ANKRD13C ANKRD13D ANKRD28 ANKRD34A ANKRD36C ANKS1A ANKS1B ANKS6 ANOS1 ANP32A ANP32B ANP32E ANXA1 ANXA2 ANXA5 ANXA6 AP2A2 AP3B2 AP3D1 AP3S2 AP5Z1 APBA1 APBB1 APBB2 APC APC2 APIP APLN APLNR APLP1 APMAP APOD APOE APPL1 APRT AQP4 AR ARAP3 ARB2A ARF3 ARFGEF3 ARFRP1 ARG2 ARHGAP11A ARHGAP17 ARHGAP23 ARHGAP28 ARHGAP29 ARHGAP32 ARHGAP33 ARHGAP35 ARHGDIB ARHGDIG ARHGEF2 ARHGEF4 ARID3A ARID4A ARL3 ARL4A ARL4C ARL6IP5 ARL8A ARNT2 ARPP21 ARSD ARSI ARVCF ASAP2 ASB8 ASCL1 ASF1B ASGR1 ASIC2 ASIC4 ASPHD1 ASPM ASTN1 ASTN2 ASXL3 ATAD2 ATAD3A ATAT1 ATCAY ATG10 ATG12 ATG4D ATP13A2 ATP1A2 ATP1A3 ATP1B1 ATP1B2 ATP2B2 ATP2C1 ATP5MC2 ATP5MC3 ATP6AP1 ATP6AP2 ATP6V0A1 ATP6V0B ATP6V0E2 ATP6V1A ATP8A1 ATP8A2 ATP9A ATRX ATXN1 AURKA AURKB AUTS2 AVEN AXL B2M B3GALT2 B3GAT1 B3GAT2 B4GALT2 B4GALT5 BAIAP3 BASP1 BBLN BCAN BCAR1 BCAR3 BCAT1 BCL2L12 BEND6 BEX1 BEX2 BEX5 BGN BHLHE22 BHLHE41 BIRC5 BLCAP BLMH BMERB1 BMP3 BMP8B BNIP2 BRCA1 BRD10 BRD3OS BRSK1 BRSK2 BSCL2 BTBD6 BTBD9 BTF3 BUB1 BZW2 C11orf87 C11orf96 C14orf132 C15orf40 C18orf54 C1QL1 C1QL4 C1QTNF6 C1orf21 C1orf56 C21orf58 C2CD4C C2orf68 C2orf72 C2orf80 C5orf22 C6orf120 C6orf89 CA11 CA12 CA14 CABIN1 CABLES1 CACNA1A CACNA1G CACNA1H CACNA1I CACNA2D1 CACNA2D2 CACNB1 CACNB2 CACNG2 CACNG8 CADM2 CADM3 CADM4 CADPS CALB2 CALD1 CALM1 CALR CALU CALY CAMK1D CAMK2A CAMK2G CAMK2N1 CAMK2N2 CAMK4 CAMKV CAMLG CAMSAP2 CAMSAP3 CAMTA1 CAMTA2 CANT1 CAP1 CAPN5 CAPZB CARHSP1 CARMIL2 CARMIL3 CASC3 CASKIN1 CBFA2T2 CBX2 CBX3 CBX6 CC2D1A CCDC106 CCDC107 CCDC138 CCDC18 CCDC184 CCDC24 CCDC28B CCDC3 CCDC30 CCDC7 CCDC80 CCDC85C CCDC92 CCN1 CCN2 CCNA2 CCNB1 CCNB2 CCND1 CCND2 CCNF CCNG1 CCNI CCNJ CCS CCSER2 CCT2 CCT5 CCZ1 CD24 CD276 CD37 CD82 CD9 CD93 CD99L2 CDC20 CDC25B CDC25C CDC42EP4 CDC42SE2 CDC45 CDC50A CDC6 CDCA2 CDCA3 CDCA7 CDCA8 CDH13 CDH18 CDH4 CDH6 CDH7 CDH8 CDIPT CDK1 CDK12 CDK2 CDK4 CDK5R1 CDK5R2 CDK5RAP2 CDK6 CDKL2 CDKL5 CDKN1C CDKN2A CDKN2D CDT1 CEBPZ CELF4 CELSR2 CEMIP2 CENATAC CEND1 CENPA CENPB CENPE CENPF CENPH CENPM CENPO CENPQ CENPU CENPV CENPW CEP126 CEP170 CEP170B CEP290 CEP41 CEP55 CERCAM CERS6 CERT1 CFAP210 CFAP36 CFAP90 CGREF1 CHAC1 CHAF1A CHD1 CHD5 CHDH CHEK1 CHGA CHGB CHKA CHLSN CHMP1B CHPF CHRM3 CHRM5 CHRNA4 CHRNB2 CHST1 CHST10 CHST15 CHST8 CIAO3 CIP2A CISD1 CIT CITED2 CIZ1 CKAP2 CKAP2L CKMT1A CKMT1B CKS1B CKS2 CLCN3 CLCN7 CLEC11A CLEC2L CLIC1 CLIC4 CLIP2 CLIP3 CLN8 CLPTM1 CLSPN CLSTN1 CLSTN3 CLTB CLU CMIP CMTM3 CMTM6 CMTM7 CNBP CNGB1 CNIH2 CNN2 CNOT4 CNR1 CNRIP1 CNTN2 CNTNAP2 COA1 COG1 COG7 COL11A1 COL12A1 COL13A1 COL2A1 COL3A1 COL4A1 COL4A2 COL5A2 COL6A2 COL8A1 COLEC12 COLGALT2 COMMD7 COMMD9 COQ4 CORO1C COTL1 COXFA4L2 CPD CPE CPEB1 CPEB3 CPEB4 CPNE1 CPNE5 CPNE7 CPS1 CPSF1 CPSF3 CPSF7 CPTP CPXM1 CPXM2 CRABP1 CRACD CREBBP CREG2 CRH CRK CRMP1 CRY2 CRYAB CSDC2 CSE1L CSNK1G2 CSPG5 CSRNP3 CSRP2 CST3 CTDSP2 CTNNA1 CTNNA2 CTNNAL1 CTNND2 CTSB CTSD CTU1 CXADR CXXC4 CYB561 CYBA CYCS CYFIP1 CYFIP2 CYGB CYP26B1 CYP46A1 CYSTM1 CYTH1 CYYR1 CZIB DAAM1 DAB2 DAB2IP DACH1 DACH2 DACT3 DBP DCC DCLK1 DCLK2 DCTN1 DCX DDX24 DDX39A DDX5 DEAF1 DEDD2 DEK DEPDC1 DEPDC1B DGCR6L DGKE DGKI DGLUCY DHRS3 DHRS7B DHX36 DHX37 DIAPH3 DIO3 DIP2C DIPK1C DISP2 DKK3 DLG2 DLGAP3 DLGAP5 DLL3 DMAC1 DMPK DMTN DNAAF11 DNAH11 DNAJB2 DNAJC5 DNM1 DNM3 DNMT1 DNMT3B DOC2A DOC2B DOCK3 DOK1 DOK6 DOP1B DPF1 DPP6 DPYSL2 DPYSL4 DPYSL5 DRAXIN DRD2 DSCAML1 DSN1 DST DTL DTNA DTNB DTX1 DTX3 DTX4 DTYMK DUSP15 DUSP18 DUSP26 DUSP6 DUSP8 DYM DYNC1H1 DYNC1I1 DYNC2I2 DYNLT1 DZIP1L E2F1 E2F3 E2F7 ECE1 ECEL1 ECM1 ECT2 EDIL3 EDNRB EEF1A2 EEF1D EEPD1 EFNA4 EFNB2 EFNB3 EFR3B EFS EGFL6 EGR1 EHBP1 EHD2 EHD4 EIF2A EIF2S1 EIF3D EIF3F EIF4A2 EIF4E EIF4EBP1 EIF4EBP2 EIF4H EIF5A ELAVL1 ELAVL3 ELAVL4 ELF1 ELFN2 ELMOD1 ELOF1 ELOVL4 ELOVL6 ELP5 EMC10 EMILIN1 EML2 EML4 EML6 EMP2 EMP3 ENC1 ENDOG ENG ENHO ENKUR ENO1 ENO2 ENOSF1 ENOX1 ENPP2 ENTPD6 ENTREP1 ENTREP3 EPAS1 EPB41L1 EPB41L2 EPB41L4B EPHA10 EPHA8 EPHB1 EPHB3 EPHB4 EPHB6 EPN1 EPOP EPS15 ERC1 ERC2 ERH ERLIN1 ESRRG ESS2 ETFA ETFRF1 ETNK2 ETV1 ETV2 ETV4 EVA1B EVI5L EVL EXOSC10 EXOSC9 EZH2 F12 FAAH FAAP100 FAAP20 FABP6 FABP7 FAIM2 FAM107A FAM111B FAM131C FAM149A FAM161B FAM169A FAM171A2 FAM171B FAM181B FAM193A FAM20C FAM219A FAM234A FAM43B FAM8A1 FANCG FARP1 FAT3 FAXC FBL FBLL1 FBLN1 FBLN7 FBRSL1 FBXL15 FBXL16 FBXL17 FBXO2 FBXO25 FBXO31 FBXO45 FBXO7 FBXO9 FDFT1 FDPS FEM1B FEN1 FEZ1 FEZF2 FGD3 FGF1 FGF12 FGF13 FGF14 FGFBP3 FGFR1 FHL1 FHOD3 FILIP1L FIP1L1 FKBP10 FKBP14 FKBP1B FKBP4 FLNA FLNB FLYWCH1 FLYWCH2 FMN2 FN1 FNDC10 FOXB1 FOXM1 FOXO3 FOXO6 FOXP2 FPGS FRRS1L FRY FSD1 FSD1L FSTL1 FTH1 FUT1 FUT8 FUT9 FXYD6 FXYD7 FZD2 G2E3 G3BP1 GAB2 GABBR1 GABBR2 GABRB1 GABRB2 GABRB3 GABRG1 GABRG2 GAD1 GAL3ST3 GALNT10 GALNT8 GALNT9 GANAB GAP43 GAREM2 GARIN5A GARNL3 GAS6 GATAD2B GATM GBX2 GCA GCHFR GCK GCLM GDAP1 GDAP1L1 GDI1 GDPD5 GET3 GFAP GFOD1 GFOD2 GFPT1 GFRA2 GFY GIGYF2 GINS2 GINS4 GIT1 GLI3 GLIPR2 GLO1 GLRX5 GLUD1 GLUL GMNN GMPPB GNA12 GNAL GNAQ GNAZ GNB5 GNG11 GNG2 GNG3 GNG4 GNG5 GNG7 GNG8 GNL3 GNPTAB GOLGA7B GORASP2 GPANK1 GPC4 GPD1L GPI GPM6A GPM6B GPR137B GPR155 GPR162 GPR173 GPR176 GPR19 GPR37L1 GPRASP2 GPRC5B GPRIN1 GPRIN3 GPSM1 GPX8 GRAMD1B GRAP GRIA1 GRIA2 GRIA3 GRIA4 GRID1 GRIK1 GRIK5 GRIN1 GRIN2B GRIN2D GRINA GRK6 GRM1 GRM5 GRSF1 GSG1L GSTO1 GTF3C5 GTPBP8 GTSE1 GUCY1A1 GUK1 GULP1 H1-10 H1-2 H1-3 H1-4 H1-5 H2AC11 H2AC12 H2AC14 H2AC16 H2AC20 H2AC25 H2AX H2AZ1 H2AZ2 H2BC12 H4C3 HAGHL HAPSTR1 HAT1 HAX1 HBQ1 HCFC1R1 HCLS1 HCN2 HCN4 HDAC11 HDAC2 HDAC3 HDAC4 HDAC9 HDGF HDGFL3 HDHD3 HDLBP HECTD4 HECW1 HELLS HEPACAM HEPN1 HERC1 HES4 HEXD HEY1 HHIP HID1 HIP1 HIVEP2 HJURP HK1 HLA-B HLA-C HMBOX1 HMG20B HMGA1 HMGA2 HMGB2 HMGN1 HMMR HMOX2 HNRNPA0 HNRNPA1 HNRNPA2B1 HNRNPA3 HNRNPAB HNRNPC HNRNPD HNRNPH1 HNRNPH3 HNRNPK HNRNPR HNRNPU HNRNPUL1 HOMER1 HOMER3 HPCA HPCAL1 HPCAL4 HRAS HRH1 HRH3 HS6ST3 HSBP1 HSD11B1L HSD17B8 HSDL1 HSP90B1 HSPA4L HTRA1 HUS1 HYAL2 HYCC1 ICA1 ICA1L ID2 ID4 IDH2 IDH3G IDNK IER2 IER5L IFI27 IFITM2 IFITM3 IFRD2 IGDCC3 IGF2BP1 IGF2BP2 IGF2BP3 IGFBP2 IGFBP3 IGFBP4 IGFBP5 IGFBP6 IGFBPL1 IGSF3 IGSF8 IL13RA1 IL32 ILF2 IMPA2 IMPDH2 INA INAFM1 INPP5F INPP5J INPPL1 INSYN1 IPO4 IPO5 IQCE IQCK IQSEC1 IQSEC2 IRAK1 IRGQ ISYNA1 ITFG2 ITGA3 ITGA5 ITGB1 ITGB4 ITPK1 ITPRIP ITSN1 JAG2 JAKMIP1 JAZF1 JHY JPH3 JPH4 JPT2 JUND KALRN KANSL3 KAT2B KAT7 KAZALD1 KAZN KBTBD6 KCNAB2 KCNB1 KCNC1 KCNC4 KCND2 KCND3 KCNH2 KCNIP1 KCNJ10 KCNJ6 KCNJ9 KCNK10 KCNK3 KCNMA1 KCNN1 KCNQ3 KCTD10 KCTD12 KCTD16 KDM3A KDM5A KDM5D KDR KEAP1 KHK KIAA0319 KIAA0930 KIDINS220 KIF11 KIF15 KIF17 KIF1B KIF20A KIF20B KIF21A KIF21B KIF23 KIF24 KIF2C KIF3A KIF3C KIF4A KIF5A KIF5C KIFAP3 KIFC1 KIFC2 KIRREL3 KISS1R KLC1 KLF13 KLF3 KLF7 KLHDC10 KLHDC8A KLHL35 KMT2D KMT5A KNDC1 KNL1 KNSTRN KPNA2 KPNA5 KPNA6 KRAS KRCC1 KSR2 KXD1 LAMA1 LAMC1 LAS1L LBH LDLRAD3 LDLRAP1 LDOC1 LEMD1 LGALS3BP LGI3 LGI4 LHFPL4 LHFPL6 LHX1 LHX4 LIMD2 LIMK1 LIMS2 LIN28A LIN7B LINGO1 LINGO2 LITAF LIX1 LKAAEAR1 LMCD1 LMNB2 LMO1 LMO3 LMO4 LMTK3 LONRF2 LOXL2 LPCAT1 LPL LPP LRATD1 LRFN1 LRFN4 LRP1 LRP2 LRR1 LRRC23 LRRC3 LRRC59 LRRC73 LRRC8B LRRN2 LRRTM1 LRRTM2 LRRTM4 LSM2 LSM4 LSM8 LTBP3 LUZP2 LY6E LY6H LYNX1 LYPD1 LZTS3 MAB21L1 MACF1 MACIR MAD2L1 MAD2L2 MAF MAF1 MAGEE1 MAGEH1 MAGI3 MAGOH MAGOHB MAL2 MAML3 MAN1A2 MAN1C1 MAN2A2 MAN2B2 MANF MAP1A MAP1B MAP1LC3A MAP2K1 MAP3K11 MAP3K12 MAP3K13 MAP3K20 MAP6 MAP9 MAPK8 MAPK8IP1 MAPK8IP2 MAPK8IP3 MAPKAPK2 MAPRE2 MAPRE3 MAPT MARCHF1 MARCHF4 MARK3 MASP1 MAST3 MAST4 MASTL MATCAP1 MCF2L MCFD2 MCM2 MCM3 MCM4 MCM5 MCM6 MCM7 MCRIP2 MDGA1 MDK MED29 MED8 MEF2D MEGF6 MEGF8 MELK MESP1 METRN METTL5 MEX3A MEX3C MGAT1 MGAT3 MGAT4A MGAT4C MGAT5B MGME1 MGRN1 MICAL1 MICOS13 MICU1 MICU3 MID1 MIEN1 MIGA2 MINDY2 MIS18BP1 MISP3 MKI67 MLC1 MLH1 MLLT11 MLLT3 MMP15 MMP17 MMP2 MMRN1 MND1 MOAP1 MPC1 MPC2 MPND MPP2 MPST MRAS MRGBP MRPL11 MRPL2 MRPL3 MRPL40 MRPL51 MRPS15 MRPS9 MSANTD1 MSN MSRB3 MT-ATP6 MT-CYB MT-ND1 MT-ND2 MT-ND3 MT-ND4 MT-ND4L MT-ND5 MT2A MT3 MTRFR MTSS2 MTURN MTUS2 MUL1 MVB12A MYBL2 MYCBP MYCBP2 MYH10 MYH7 MYH9 MYL12A MYL6 MYL9 MYO16 MYO1B MYO5A MYT1 MYT1L N4BP1 NAA30 NAA38 NACAD NALF1 NALF2 NANOS1 NANOS3 NAP1L1 NAP1L3 NAPB NARF NASP NAV1 NAV3 NAXD NBEA NCAM1 NCAPD2 NCAPG NCAPH NCDN NCK2 NCKAP5 NCOA2 NCOA6 NCR3LG1 NCS1 NDC80 NDFIP1 NDN NDRG2 NDRG3 NDRG4 NDST3 NDUFA2 NDUFA5 NDUFA6 NEB NECAB2 NECAB3 NECAP1 NECTIN1 NECTIN2 NEDD4L NEDD9 NEFH NEFL NEGR1 NEIL2 NEK1 NEK2 NELFE NEO1 NES NEURL1 NEXMIF NF1 NF2 NFASC NFIA NFIB NFIC NFIX NGEF NHERF2 NHLH1 NHLRC4 NHSL1 NHSL2 NIBAN2 NICOL1 NID2 NKAIN1 NKAIN3 NKX3-2 NLGN2 NLGN3 NLN NLRP1 NMB NME4 NMU NOS3 NOVA1 NOVA2 NPAS3 NPDC1 NPLOC4 NPM1 NPM2 NQO1 NR2C2 NR2F6 NR3C1 NRCAM NREP NRG1 NRGN NRM NRN1 NRXN1 NRXN2 NRXN3 NSD2 NSD3 NSF NSG1 NSG2 NSMCE4A NTM NTNG1 NTNG2 NTPCR NTRK3 NTSR1 NUAK1 NUAK2 NUDT1 NUDT14 NUDT22 NUDT3 NUDT5 NUF2 NUP85 NUPR1 NUSAP1 NXN NXPE3 NXPH4 OAF OAZ1 OGA OLFM1 OLFM2 OLIG1 OMG OPCML OPRL1 OPTN ORAI2 ORC6 ORMDL3 OS9 OSBPL6 OST4 OSTC OSTM1 OTUB1 OXCT1 P3H2 P3H3 P4HA2 P4HTM PA2G4 PACS1 PAG1 PAICS PAK3 PAK4 PAK5 PAK6 PALD1 PALLD PALM PALM3 PANX2 PAPOLA PAPPA PAQR6 PARD3 PARD6A PARM1 PARP6 PARVA PAX7 PBK PBX1 PBX3 PBXIP1 PCDH10 PCDH11X PCDH11Y PCDH17 PCDH18 PCDH7 PCDH9 PCDHA12 PCLAF PCLO PCMT1 PCNA PCNX1 PCNX2 PCP4 PCP4L1 PCSK1N PCSK2 PDE1B PDE4A PDE4B PDE8B PDGFA PDIA3 PDIA4 PDIA5 PDIA6 PDLIM3 PDLIM5 PDLIM7 PDZD4 PEA15 PECAM1 PELI3 PEX11B PFN1 PGAP4 PGBD1 PGM2L1 PHACTR1 PHACTR3 PHF10 PHF21A PHF24 PHGDH PHIP PHLDA1 PHLPP1 PHPT1 PHYHIP PI4KA PIANP PID1 PIF1 PIGL PIH1D1 PIK3R1 PIMREG PIN4 PINK1 PIP4K2B PIP4P2 PIP5K1A PITPNC1 PITPNM1 PITPNM3 PKIA PKIG PKMYT1 PLA2G4C PLAAT3 PLCB1 PLCB4 PLCXD1 PLEKHA6 PLEKHB1 PLEKHB2 PLEKHG1 PLEKHG3 PLEKHG5 PLEKHJ1 PLEKHO1 PLIN3 PLK1 PLP1 PLPP3 PLPPR1 PLPPR3 PLPPR4 PLPPR5 PLTP PLXDC1 PLXNA4 PLXNB1 PLXNC1 PLXND1 PMF1 PMM1 PMP2 PMPCB PNCK PNMA1 PNMA2 PNMA3 PNMA5 PNMA6A PNMA8A PNMA8B PNMA8C PNOC PNPLA2 PNPLA6 PNPLA8 POC1B PODNL1 PODXL2 POLA1 POLA2 POLB POLD1 POLE POLQ POLR1D POLR1F POLR3A POLR3H POMP POMT1 POP1 POR POU2F2 PPARGC1A PPFIA2 PPFIA3 PPFIA4 PPIA PPIB PPIH PPIP5K2 PPM1D PPM1E PPP1CA PPP1CB PPP1CC PPP1R12B PPP1R13B PPP1R14B PPP1R16A PPP1R26 PPP1R37 PPP1R7 PPP1R9A PPP2R1A PPP2R2B PPP2R2C PPP3CA PPP3CB PPP4C PPP4R3A PPP6C PRC1 PRDX4 PRDX6 PRELID1 PREPL PRICKLE2 PRIM2 PRKACB PRKAR1B PRKAR2B PRKCB PRKCE PRKCZ PRKD2 PRMT1 PRMT5 PRNP PROSER1 PRPF19 PRPH PRR11 PRR13 PRR36 PRRT1 PRRT2 PRRT4 PRSS23 PRSS27 PRTG PSAT1 PSD3 PSEN2 PSMA4 PSMA7 PSMB1 PSMB2 PSMB6 PSMC3 PSMC6 PSPH PSPN PSRC1 PTBP1 PTCHD1 PTEN PTGDS PTK2 PTMA PTPN4 PTPRA PTPRE PTPRN PTPRN2 PTPRO PTPRZ1 PTTG1 PTX3 PURA PURG PWWP3A PXDN PYGB PYGO1 QARS1 QPRT R3HDM2 RAB11B RAB11FIP2 RAB11FIP4 RAB13 RAB15 RAB1B RAB34 RAB39B RAB3A RAB3B RAB3C RAB3IP RAB6B RAB9B RABEP2 RABGAP1L RABGGTA RAC3 RAD51 RAD54L RADIL RAI14 RALGAPA1 RALGDS RALGPS1 RALY RALYL RAMP1 RAN RANBP1 RAP1GAP RARA RARRES2 RASAL2 RASD2 RASGEF1C RASGRP2 RASL10A RASL10B RASSF4 RASSF7 RBFOX1 RBFOX2 RBFOX3 RBIS RBL1 RBM39 RBMS1 RBMS3 RBP1 RBPMS RBPMS2 RCAN2 RCC1 RDH11 RECQL4 REEP1 REEP2 REEP4 REEP5 RELL2 REST RETREG1 RETREG2 REV3L RFWD3 RGS16 RGS4 RGS5 RGS6 RGS8 RHOBTB1 RHOBTB2 RHOJ RHOT2 RIMKLA RIMS1 RIMS2 RIMS3 RIPOR1 RNASEH2A RNASEH2C RND3 RNF10 RNF103 RNF112 RNF150 RNF152 RNF180 RNF187 RNF208 RNPC3 ROBO2 ROGDI ROR2 RORA RPA1 RPA3 RPAP2 RPL23 RPL27 RPL7A RPLP0 RPP25L RPRM RPS15A RPS16 RPS17 RPS20 RPS23 RPS25 RPS3 RPS3A RPS4Y1 RPS6 RPS6KB2 RPS6KL1 RPS7 RPUSD1 RRAGB RRM1 RRM2 RRP12 RSBN1 RSPH14 RSPH9 RSRC1 RTBDN RTF2 RTN1 RTN3 RTN4 RTN4RL1 RTP5 RTRAF RUBCN RUFY3 RUNDC1 RUNDC3A RUNDC3B RUNX1T1 RUSC1 RUVBL1 RYBP S100A11 S100A16 S100A6 S100B S1PR3 SAAL1 SACK1D SAE1 SALL4 SAMD10 SAMD14 SAMD5 SAMD8 SAPCD2 SARAF SARM1 SBF1 SBK1 SCAF11 SCAI SCAMP1 SCAMP5 SCAPER SCARA3 SCD5 SCG3 SCN2A SCN3A SCN3B SCN4B SCN9A SCOC SCRG1 SCRN1 SDC2 SDC3 SDCCAG8 SEC11A SEC11C SEC13 SEC14L2 SEC31A SEC61A2 SEC62 SELENOM SELENOT SELENOW SEM1 SEMA3C SEMA4A SEMA4G SEMA5A SEMA6A SEMA6B SEMA6D SEPTIN10 SEPTIN11 SEPTIN3 SEPTIN8 SEPTIN9 SERP1 SERPINE2 SERPINF1 SERPING1 SERPINH1 SEZ6 SEZ6L2 SFRP1 SFRP2 SFT2D1 SFXN5 SGIP1 SGO1 SGSM2 SGTA SH2B1 SH2B2 SH2D3C SH2D5 SH3BP1 SH3BP5 SH3GL2 SH3GLB2 SH3KBP1 SH3RF3 SHC1 SHC2 SHCBP1 SHD SHISA4 SHISA8 SHMT1 SHROOM3 SHROOM4 SHTN1 SIDT2 SIK3 SIN3B SIPA1 SIRPA SIRT2 SIVA1 SIX2 SIX3 SKA1 SLC12A2 SLC12A6 SLC16A2 SLC17A6 SLC1A3 SLC1A4 SLC1A5 SLC1A6 SLC22A17 SLC24A3 SLC25A1 SLC25A3 SLC25A4 SLC25A41 SLC25A5 SLC26A11 SLC26A6 SLC2A1 SLC2A11 SLC2A4RG SLC32A1 SLC35A3 SLC35E1 SLC35E4 SLC35F6 SLC38A1 SLC38A7 SLC39A1 SLC43A2 SLC45A1 SLC48A1 SLC4A3 SLC4A8 SLC66A1 SLC6A1 SLC6A11 SLC6A17 SLC6A8 SLC6A9 SLC8A1 SLC8A2 SLC9A6 SLC9A7 SLC9B2 SLCO3A1 SLCO5A1 SLIT1 SLITRK3 SLITRK4 SLX4 SLX4IP SMARCA2 SMARCC1 SMC2 SMC4 SMCO4 SMIM10L2A SMIM10L2B SMIM12 SMIM45 SMIM8 SMO SMOX SMPD3 SMPD4 SMTN SNAP25 SNAP91 SNCAIP SNCG SNN SNPH SNRNP25 SNRNP40 SNRPA SNRPB SNRPD1 SNRPD3 SNRPF SNRPG SNRPN SNU13 SNX10 SNX21 SNX6 SOBP SORBS2 SORBS3 SORCS1 SORL1 SOX11 SOX12 SPAG5 SPARC SPARCL1 SPATA20 SPATA7 SPC24 SPEN SPIN1 SPINT2 SPIRE1 SPIRE2 SPNS2 SPOCK2 SPON1 SPON2 SPOP SPRN SPRY1 SPRYD3 SPSB4 SPTAN1 SPTBN1 SPTBN2 SPTBN4 SQSTM1 SRCIN1 SRF SRGAP3 SRP54 SRPK2 SRPRA SRPX2 SRRM1 SRRM3 SRRM4 SRSF1 SRSF10 SRSF2 SRSF3 SRSF9 SS18L1 SSR1 SSR2 SSR3 SSRP1 SST SSTR2 ST6GAL2 STAP2 STAT2 STAT3 STAT5B STAU2 STIP1 STK10 STK11IP STK32C STK39 STMN2 STMN3 STMN4 STOML1 STOML2 STOX2 STPG1 STX1A STX1B STX4 STXBP1 SUPT16H SUPT5H SUSD4 SV2A SV2C SVOP SWAP70 SWI5 SYBU SYN1 SYN3 SYNE1 SYNGR1 SYNGR3 SYNM SYNPR SYP SYT1 SYT11 SYT12 SYT13 SYT14 SYT16 SYT17 SYT5 SYT6 SYT7 TACC3 TAFA5 TAGLN TAMM41 TANC2 TANGO2 TAOK3 TAP1 TASOR2 TAX1BP1 TAX1BP3 TBC1D1 TBC1D10B TBC1D31 TCEAL2 TCEAL3 TCF3 TCF4 TCF7L1 TCF7L2 TDG TEAD4 TENM1 TENM2 TENT4B TENT5B TERF2IP TES TESC TEX2 TFAP2B TFDP1 TFPI2 TFR2 TGFB1I1 TGFBR1 TGFBR3L TGIF1 TGIF2 THOC6 THRA THSD7A TICRR TIE1 TIMELESS TIMM17B TIMP1 TK1 TLCD3B TLE2 TLN1 TLN2 TMA16 TMCC2 TMEM109 TMEM127 TMEM130 TMEM145 TMEM150C TMEM151B TMEM160 TMEM163 TMEM178B TMEM179 TMEM181 TMEM187 TMEM201 TMEM219 TMEM222 TMEM229B TMEM240 TMEM256 TMEM266 TMEM271 TMEM35A TMEM38A TMEM52 TMEM54 TMEM59L TMEM63C TMEM74B TMEM9 TMEM91 TMEM97 TMOD2 TMPO TMSB15A TMSB4X TMTC2 TNC TNFRSF21 TNNT1 TNPO2 TNR TOMM22 TOP2A TOP2B TOP6BL TOR1AIP2 TOX TP53 TPCN1 TPD52 TPM1 TPM2 TPM3 TPM4 TPPP TPPP3 TPRG1L TPRKB TPX2 TRABD TRAF4 TRAK2 TRAPPC9 TRIB2 TRIM28 TRIM3 TRIM36 TRIM37 TRIM47 TRIM67 TRIM9 TRIO TRMT112 TRMT2A TROAP TRUB2 TSC22D1 TSC22D4 TSHZ1 TSHZ2 TSLIG3C TSPAN11 TSPAN13 TSPAN3 TSPAN7 TSPYL2 TSPYL4 TTBK1 TTC23 TTC9B TTLL7 TTYH1 TUB TUBA4A TUBB2A TUBB2B TUBB4A TUBB4B TUBB6 TUBGCP3 TULP4 TUNAR TXLNA TYMS U2AF1L4 UBAC1 UBE2C UBE2D3 UBE2D4 UBE2G1 UBE2I UBE2S UBFD1 UBL3 UBL4A UBN1 UCHL1 UCP2 UFD1 UGP2 ULK3 UNC13A UNC79 UNKL USE1 USP37 USP49 USP9Y VAC14 VAMP1 VAMP2 VAMP3 VASP VAT1 VAT1L VCAM1 VCL VCP VEGFB VGF VGLL3 VIM VPS26B VPS33B VPS37D VPS41 VPS45 VPS53 VPS9D1 VRK1 VSNL1 VSTM2A VSX2 WASHC4 WBP2 WDFY3 WDR1 WDR44 WDR54 WDR62 WDR76 WDR82 WFIKKN1 WIPF2 WIPF3 WIZ WLS WNK2 WNT4 WRAP53 WWC1 WWC2 WWC3 WWP2 WWTR1 XBP1 XIAP XKR4 XKR6 XPR1 XRCC6 YARS1 YBX2 YBX3 YLPM1 YPEL3 YWHAB YWHAG YWHAH ZBTB20 ZBTB24 ZBTB4 ZBTB7C ZBTB8B ZC2HC1A ZC3H6 ZCCHC12 ZDHHC14 ZDHHC15 ZDHHC2 ZDHHC21 ZDHHC3 ZER1 ZFAND2A ZFHX4 ZFP36L1 ZFP41 ZFP90 ZFR2 ZFX ZFYVE19 ZFYVE27 ZHX1 ZHX3 ZIC1 ZIC2 ZKSCAN2 ZMAT3 ZMIZ2 ZMYND10 ZMYND11 ZNF117 ZNF135 ZNF148 ZNF2 ZNF217 ZNF219 ZNF25 ZNF32 ZNF385D ZNF445 ZNF493 ZNF511 ZNF513 ZNF517 ZNF536 ZNF540 ZNF557 ZNF581 ZNF592 ZNF593 ZNF622 ZNF626 ZNF638 ZNF653 ZNF660 ZNF664 ZNF704 ZNF711 ZNF793 ZNF800 ZNF804A ZNF853 ZNF91 ZNFX1 ZNRF1 ZW10 ZWINT ZYX
